Paper: PMC8367751
Source: Rummagene, which extracts columns of genes from supplementary tables. Genes are given as human symbols even where the study used another organism, and not in the table's order.

Column: Table_1.docx-0-infiltrates
Caption: range of chemokines and immune cell biomarkers, chemokines, receptors, and inhibitors in colon cancer (**Supplementary Table 1**)  Click here for additional data file
Genes (70): LTA CCL5 XCR1 ICOS CCL21 ULBP1 PVR CCR1 CX3CR1 IL10 CXCL11 CCR4 TGFB1 TNFRSF4 CD96 TNFRSF13B TIGIT CCL2 CX3CL1 LAG3 HAVCR2 ENTPD1 IL2RA TNFSF15 STING1 CXCR5 CD40LG CCR5 VTCN1 PDCD1 CCR2 CD40 PDCD1LG2 TNFSF13B CCL18 CCL19 TNFSF4 CCL11 LGALS9 CXCR6 CD274 CTLA4 CCR7 TNFSF14 CSF1R CCL14 CD86 CXCL12 MICB IDO1 CD27 BTLA CCL4 KDR TNFRSF9 TNFRSF13C NECTIN2 CCL22 CD28 CD160 TGFBR1 ICOSLG CD80 CXCL9 TNFRSF14 ADORA2A CCR6 CXCR4 CCR8 TNFRSF8

Column: fonc-11-679334.nxml--Immune_cell_types
Caption: biomarkers of major immune cell types (15, 26) and their association with ARID1A levels (**Table 1**)  Correlation analysis between ARID1A and gene biomarkers of immune cells in COAD (TIMER)T cell (general)CD2CD8+ T cellB cellMonocyteCD115(CSF1R)M1 macrophageM2 macrophageVSIG4MS4A4ATAMCD68IL10NeutrophilsCCR7Natural killer cellKIR2DS4KIR3DL1KIR3DL2
Genes (9): CD2 CCR7 IL10 KIR3DL2 CD68 MS4A4A VSIG4 KIR3DL1 KIR2DS4
